Gene lists read by software from the paper's tables and supplementary files (Rummagene). Names were converted to human gene symbols, whatever the organism studied; row order is not kept.

Genes (8): CCNB1, RUNX2, SUCNR1, PFKFB3, HK2, CCND3, CCND1, BGLAP
Column: SCI2020-2016809.nxml--Gene
Caption: the target gene to the reference gene. The sequence of primers is listed in **Table 1**  Nucleotide sequence of primers used in real-time PCRCCND1CCNB1CCND3P21OCNALPRUNX2COL-1HK2PFKFB3SDHaSDHbGPR91β-Actin

Paper: PMC7085835
